Paper: PMC6708445
Source: Rummagene, which extracts columns of genes from supplementary tables. Genes are given as human symbols even where the study used another organism, and not in the table's order.

Column: v1.xml-Table_2-Unnamed_0
Genes (10): F11 F2 F7 F5 F10 ATP5PF F3 F8 F9 F12
